Gene lists read by software from the paper's tables and supplementary files (Rummagene). Names were converted to human gene symbols, whatever the organism studied; row order is not kept.

Genes (33): EEF1B2 PGRMC2 SRSF2 RPS3 PIMREG BBS9 H1-2 MFN2 PSME2 RPS2 TBCB CDK1 ALYREF DENR TPI1 RPS6 H1-5 H1-10 REEP4 DPM1 ING5 ECSIT PAFAH1B2 MAP1A CHMP2B RPL14 TSLIG2 NAA10 APIP MAPRE3 UCK1 DNAJC5 KNSTRN
Column: 41467_2023_43865_MOESM6_ESM.xlsx-B_Phospho_STY_Sites-Gene_names
Caption: A ECSIT treated with MKK6-activated p**3**  Supplementary Data 3

Genes (700): KLHL15 SQSTM1 ANP32B SLC25A6 HAUS1 NMRAL1 TMX2 PECR MFF YBX1 TOLLIP PFN1 SIRT5 SURF1 OVCA2 DCK METTL6 ANXA5 HDGFL3 MRPS2 CHMP1B PSMD4 FAABTP RP9 RPL21 ANP32E CCDC124 COPS7B ATP5PB RPL13 PSMA7 DPH6 TTC33 NUCLEOLIN PSMB8 YWHAG PSMB7 RPL27 YWHAE CD63 YWHAZ ETFA SRSF1 MAPRE1 RBM8A PIP4P2 PSMC3IP ERP29 ACAP1 SNRPE GAPDH RPL13A EIF6 C8orf33 MARCKSL1 TMED9 SNRPA SLC25A19 FHL3 EIF4E2 NAXD PYM1 DNAJC9 DECR1 CTSB YIF1B COTL1 SLC35F6 EEF1D MSMO1 EFHD2 UBE2S RPL14 RPS2 RAB1B PGK1 ALDOC ING5 DBNL TSR2 RPL19 RAB7A VAPB BCL2L12 TAF9B TMEM177 VDAC3 H1-5 MRPS34 SRPRB HSD17B11 VDAC1 METTL1 PSMG2 GET4 ORC6 CDK4 RPSA RPL6 TATDN3 C11orf68 RBM14 FHL2 SLC39A3 CNOT9 PSAT1 RPIA SRA1 CAVIN1 SELENOI MED6 COMT HSP90AB1 CYRIB CLASP1 PICALM YAE1 EEF1B2 HOXB9 CHID1 PYCR2 ARCN1 MTDH RNASEH2A ARL14EP MLEC ALKBH6 CDK5 SERPINH1 DHRS4 PPA1 HMGB3 SLC25A22 SRM NUS1 ZNF146 CLTA SECTM1 ARHGDIA DDAH2 RPL7 MDH2 CD151 RPS6 GPI FBXO45 NHERF2 UNC119B MRPL45 CHTOP LACTB2 HNRNPK ELP6 THG1L TKT KPNA2 MRPL46 SPIN1 RPS4Y1 MBD3 ATP6V1E1 RAB10 PAFAH1B3 RPL23A RPS5 DERA HDHD2 RPL17 NDUFAF6 MRPL2 SIRT3 EIF2B1 PBDC1 HNRNPA3 CPPED1 CCDC43 SERBP1 ATPAF1 SRSF9 MAP1B YTHDF2 NAT1 TBCB DHRS7B SLC25A29 ITGA3 MIS18A CHMP2A DNASE2 SRSF2 SRSF5 ZNRF2 PSMA1 TST GATAD1 HCFC1 CHCHD3 GPX1 SPR UBIAD1 HSD17B12 EEF1G APRT CYC1 C1QBP C9orf78 GDF15 CSTB ABHD10 MBD2 DRAP1 ZRANB2 VIM SCAMP4 PLEKHF2 HIBADH RPL11 NOL12 NACA RPL7A ECHDC1 SLC25A5 SRSF6 CCDC127 BRIX1 PRDX4 HSD17B10 CHLSN TAF9 QKI GLIPR1 EIF4A1 TPT1 SNRPA1 PHB2 SARNP EEF2 R3HDM4 TBC1D7 ESD PLEC QDPR HMGCL EPDR1 SMNDC1 SDCBP SOD1 MCUB ZCRB1 CACYBP KDSR FKBP3 YWHAH PSMB6 NIT2 H1-2 PPIA NTAN1 TK1 MRPS18B BAG2 ATP1B3 FRG1 BCAP31 PSMF1 WDR45B ENO1 CALR PGAM1 VDAC2 MRPL28 ECSIT EIF4H PYCR1 NIT1 GLO1 IMPA1 RPS7 MAPRE3 TSLIG2 UCK2 BCL10 HMGB2 NUDCD3 RPS4X BDH1 TRA2B AK2 PSMG1 SSU72 TPD52L2 PCBP2 PSMA3 MVB12A HNRNPA2B1 SNRPD2 TPMT GCLM SLX9 PRDX3 MAPK1IP1L PSMB1 EMC3 YIPF5 CLN6 SAP30 RPL15 PMM1 TUBA1C MED7 CTSA PSMA4 MCU CCND3 CPSF4 PAICS RAB34 VCF1 REEP4 NMNAT1 TMED4 ELOVL5 MBLAC2 TSPAN14 WASHC3 RPL28 RAB1A MRGBP HEXB PDLIM5 ECH1 RAB8A BLVRB LMAN2 RRP36 EXOSC3 LUC7L2 TIGAR TPI1 PAFAH1B2 FHL1 PSMD9 RAB12 KLF16 TXNDC9 CDK1 RAD1 AUH FAF2 U2AF2 SRSF7 CNOT7 THY1 TGFBI C1GALT1C1 UBE2R2 NEK7 SRSF10 UBE2T CLIC4 MRTO4 PGRMC1 TMEM106B H1-3 ARMC10 CDK2 YWHAB SERPINB8 COQ3 HNRNPAB CSRP1 BCL2L1 PGLS SUMF2 RPL24 RPL18A HNMT GSTP1 GSTO1 CTSL MEMO1 ARPC2 CASP3 ITGAV GSTM3 NNMT PPIB TPM1 TIMMDC1 BST2 UNG CHMP4A PNPO PTK7 UCK1 SRSF3 TMPO LGALS3BP DNAJC8 PCBP1 NUBP2 TMEM109 REEP3 RPL9 TPM3 G6PC3 GGH PPT1 GINS4 GPN2 ITGB1 HNRNPA0 TIPRL SUCLG1 SYPL1 GEMIN8 MMACHC NQO2 ALKBH2 RPS23 CHMP1A GNPDA1 DNAJC5 ANXA4 NPM1 BSG GRPEL1 PKM FLAD1 RASSF3 PLPBP HSPD1 COPS7A UTP11 PGRMC2 STOM PNP H1-4 MRPL19 RPS11 ATP6V1D TPRG1L RPL18 HNRNPU TSFM RPL35 TMEM192 SLAIN2 CLEC2B RACK1 HNRNPD HSD17B8 CCS SKIC8 MAZ RPL22 PSMB5 CWC15 ANP32A TACO1 UTP23 RAB5C TSLIG3B TYW3 SBDS RPS24 CLTB MRPL24 ELAVL1 ZDHHC4 USE1 RPA2 CYB5R1 CBR1 IGFBP4 TMED1 PIMREG PRNP RPS3 GLOD4 ATP5F1C CNN3 GMNN COQ5 CDC42 PNO1 SLC25A3 VAPA CENPQ CLIC2 RFLNB SCO1 MESD CNN2 ISOC1 SLC25A20 ENOPH1 RDH11 PHC2 MAP1A TRMT61A CALHM5 CD99 PSPH RRAS2 STEEP1 EMD COPE CSNK2B CNPY4 UCHL1 CAPZB RCHY1 KTN1 TRA2A IMPA2 SCPEP1 CNOT8 SLC25A1 PTGES2 CUTC PSMD8 LMNA MRPL1 ARHGEF1 PDXP SFXN1 PEF1 PTTG1IP LDHA ELMOD2 CCDC71L TECR SCD STX10 ALDOA NCK1 LSM6 PSMB10 NFYB RANBP1 LSM4 YWHAQ DMAC2 RPS3A VPS26C SLC39A1 RAB14 AHNAK SSBP1 PSMA5 DPM1 TSNAX CAPNS1 SLC39A9 PSME2 ALYREF APOOL ADRM1 TMX1 MORF4L2 NUBPL EMG1 GTF2F2 CCDC50 RPS8 TSPAN6 SCO2 MAGT1 JUNB ZBED3 CBX3 CHMP2B EXOSC2 CTSD ARFGAP3 PCGF5 RPL29 RPL8 AIMP2 CDV3 PRDX6 CA13 PHB1 PPP6C EI24 GNPDA2 PSMA2 NAA10 RPL10 RPS9 RAB21 PSME3 MED8 C1orf35 TAGLN2 KNSTRN KCTD15 HSPA9 THYN1 TWSG1 RPL10A BRMS1 MAP4 H1-10 RPL27A PARL CHMP3 ECHS1 UPP1 HNRNPC HSD17B7 TMUB1 PRDX1 LDHB TATDN1 APIP PPCS KHDRBS1 RTN3 PSME1 NUDT5 PGAM5 RTN4 HSPA5 LSM2 HSPB1 DHRS3 STARD3NL EMC10 RBM7 MBOAT7 SFN BIN3 MOB2 LXN MITD1 VTI1B SLC25A11 NECAP2 MTCH2 TSPAN9 SEC22B CHMP5 KCTD2 METTL9 PCMT1 MLF2 CCDC137 DEGS1 CNPY3 HAGH FSCN1 RTF2 RAN ANXA1 SNRPF CLIC1 USP15 IFI16 DECR2 EIF3J ATP2C1 DENR ETFB C9orf40 OTUB1 ATP5F1B TP53RK SDHB STK16 TMED7 NQO1 PPTC7 PDIA6 ABHD17B TPM4 TMEM41B H4C1 HMOX1 SPG21 EXOSC6 DKK1 PSMB3 PSMA6 SLC25A44 MGST3 EIF4E MRPL15 TIMM29 RPL7L1 SNAP29 HADH PSMB4 RNF114 GEMIN2 MGME1 LGALS3 SKA1 RSU1
Column: 41467_2023_43865_MOESM6_ESM.xlsx-C_proteinGroups-Gene_names
Caption: A ECSIT treated with MKK6-activated p**3**  Supplementary Data 3

Paper: PMC10716376
